Paper: PMC10846925
Source: Rummagene, which extracts columns of genes from supplementary tables. Genes are given as human symbols even where the study used another organism, and not in the table's order.

Column: BMRI2024-1236910.nxml-Table_2-Gene_ID
Genes (30): SMAD4 ESR1 MYC HRAS SIRT1 VEGFA NANOG CD44 CDK4 CDKN1A SMAD3 GSK3B MDM2 CASP3 POU5F1 SOX2 IL6 ERBB2 SRC CCND1 TP53 CDH1 EGFR PTEN NOTCH1 HIF1A EZH2 KRAS STAT1 ACTB

Column: BMRI2024-1236910.nxml-Table_3-Gene_symbols
Genes (15): ESR1 CAV1 SERPINE1 SMAD3 MYC HMGA2 HSPA5 AGO4 PDGFRA E2F2 EIF2S1 ACTB HSPA4 DDX17 IL6

Column: BMRI2024-1236910.nxml-Table_4-HGNC
Genes (9): EIF2S1 HSPA5 ACTB HMGA2 MYC IL6 SERPINE1 SMAD3 HSPA4

Column: BMRI2024-1236910.nxml-Table_5-Protein
Genes (8): EIF2S1 ACTB MYC HSPA4 SERPINE1 HMGA2 HSPA5 IL6

Column: BMRI2024-1236910.nxml-Table_6-Unnamed_0; BMRI2024-1236910.nxml-Table_7-Unnamed_0
Genes (7): HMGA2 HSPA4 ACTB EIF2S1 IL6 HSPA5 MYC

Column: 1236910.f1.docx-0-Gene_ID
Genes (88): GSK3B CAV1 MDM2 KRAS PRKACB STAT1 SMAD4 CCND2 CDC25A EZH2 SMARCA4 BECN1 HSPA4 VEGFA WNT2 SRC TYMS MYC RPS6KB1 ACTG1 CDK4 DDX17 EIF4E APP CBFB NOTCH2 TP53 CASP3 ITGB3 HMGA2 SERPINE1 AURKB SMARCA2 DNMT1 HRAS SIRT1 CCND1 SOCS3 IRS1 NANOG RB1 MUC1 CDKN1A VHL EIF2S1 AGO4 CDH2 ERBB2 PTEN CFTR NFKB1 HIF1A E2F2 UBE2I VIM PIK3R2 SOX2 DICER1 NRAS HSPA5 RRM2 CASP9 NFATC1 ACTB SP1 CD44 NOTCH1 HDAC2 IKBKB POU5F1 VDR SNAI2 IL6 IDH1 EGFR YAP1 AURKA PDGFRA CDH1 PTGS2 E2F1 AGO1 RUNX2 ESR1 SMAD3 CCNA2 KIT CASP8
